Paper: PMC4526516
Gene lists read by software from the paper's tables and supplementary files (Rummagene). Names were converted to human gene symbols, whatever the organism studied; row order is not kept.

Column: pgen.1005408.s006.pdf-0-Unnamed_0
Caption: any of the other Let-7 targets evaluated here in this study (Fig 5L and **S2 Table**)  Co-expression of Let-7 Targets HMGA2, ARID3A, IGF2BP2, PLAGL2, HMGA1, HIF3A, E2F5, NR6A1, MYCN, and DDX19A with stem cell markers (LGR5, EPHB2, ASCL2, MSI1, z-score threshold +/– = 1) in two human colon cancer datasets from TCGA (http://www.cbioportal.org/) [37,69,70].IGF2BP1 did not correlate with any stem cell markers.(PDF)  Click here for additional data file
Genes (10): ARID3A, DDX19A, E2F5, HIF3A, HMGA1, HMGA2, IGF2BP2, MYCN, NR6A1, PLAGL2
